Paper: PMC13744911
Source: Rummagene, which extracts columns of genes from supplementary tables. Genes are given as human symbols even where the study used another organism, and not in the table's order.

Column: mmc1.pdf-0-Unnamed_0; mmc6.pdf-21-Unnamed_0
Genes (18): RPS6KA3 ACVR2A APC AXIN1 ATM BAP1 ARID1A KMT2C APOB TP53 KEAP1 CTNNB1 KMT2A ALB ARID2 KMT2B RB1 NFE2L2
